Paper: PMC5125843
Source: Rummagene, which extracts columns of genes from supplementary tables. Genes are given as human symbols even where the study used another organism, and not in the table's order.

Column: v1.xml-Table_1-Unnamed_6
Genes (10): C9, C6, SUPT20H, C7, C12orf57, C3, ID1, C2, C4A, C5
